Gene lists read by software from the paper's tables and supplementary files (Rummagene). Names were converted to human gene symbols, whatever the organism studied; row order is not kept.

Genes (9): ASXL1, BRAF, CALR, CBL, CEBPA, CSF3R, DNMT3A, ETV6, EZH2
Column: 277_2024_5803_MOESM1_ESM.docx-0-ABL1

Genes (9): HRAS, IDH1, IDH2, JAK2, KIT, KRAS, MPL, NPM1, NRAS
Column: 277_2024_5803_MOESM1_ESM.docx-0-FLT3

Genes (8): RUNX1, SETBP1, SF3B1, SRSF2, TET2, TP53, U2AF1, WT1
Column: 277_2024_5803_MOESM1_ESM.docx-0-PTPN11

Paper: PMC11358309
